Paper: PMC5239472
Gene lists read by software from the paper's tables and supplementary files (Rummagene). Names were converted to human gene symbols, whatever the organism studied; row order is not kept.

Column: oncotarget-07-51237-s002.docx-0-Symbol
Caption: The 89 probe sets corresponded to 89 annotated genes (**Supplementary Table S1**)
Genes (87): ADM AKR1C3 ANXA1 AQP1 BCAT1 BMP2 C1R CA10 CA12 CCL2 CD163 CHGB CHI3L1 CHI3L2 CHRNA9 CLEC5A CNGA3 COL1A2 COL3A1 COL6A3 COL9A3 CXCL10 CXCL14 CXCL8 DCX DIRAS3 ELOVL2 EMP3 ETNPPL F13A1 FABP7 FCGBP FCGR2B FGF13 FXYD1 FZD7 GABRB3 GDF15 GPR17 GPR37 HAMP HOXA5 HOXC6 IGFBP2 IL13RA2 INA KCND2 KLRC3 LOXL1 LRRTM4 LTF LUM MEOX2 MT1M MYBPC1 NNMT NPTX2 NSG2 OXTR PDPN PLA2G2A PLA2G5 PLAT PLIN2 PROM1 PTX3 RALYL RARRES2 RBP1 RYR3 SCN3B SERPINA3 SH3GL2 SH3GL3 SLN SNAP91 STMN2 SUSD5 SYT1 TIMP1 TMSB15A TNFAIP6 TOX3 UGT8 VCAM1 VEGFA ZFPM2
